Gene lists read by software from the paper's tables and supplementary files (Rummagene). Names were converted to human gene symbols, whatever the organism studied; row order is not kept.

Genes (17): RPS28 RPS15 RPS24 RPS23 RPS13 RPS17 RPS25 RPS27 RPS18 RPS19 RPS26 PSMD1 RPS5 RPS21 RPS20 RPS16 RPS29
Column: molecules-21-00206.nxml--Sample
Caption: sample 12, which was collected in Bozhou, Anhui Province. The data is listed in **Table 3**  Contents of DNJ in 29 batches of mulberry leaves samples (n = 3)S1S2S3S4S5S6S7S8S9S10S11S12S13S14S15S16S17S18S19S20S21S22S23S24S25S26S27S28S29

Paper: PMC6274138
